Paper: PMC11012211
Gene lists read by software from the paper's tables and supplementary files (Rummagene). Names were converted to human gene symbols, whatever the organism studied; row order is not kept.

Column: ijms-25-03807.nxml-Table_1-Gene
Genes (16): ACTC1, ACTN2, BAG3, DES, DSP, FLNC, JPH2, LMNA, MYH7, RBM20, SCN5A, TNNC1, TNNI3, TNNT2, TTN, VCL
